Source: Rummagene, which extracts columns of genes from supplementary tables. Genes are given as human symbols even where the study used another organism, and not in the table's order.

Genes (11): CD5, NCAM1, FCER2, CD2, CD4, CD8A, CD19, CD34, TNFRSF8, MME, CD7
Column: CRIHEM2015-943867.nxml--Unnamed_0
Caption: extremely high CD4+CD25+ T cell count in peripheral blood was identified by flow cytometry (**Table 2**)  Flow cytometric data of peripheral blood mononuclear cellsCD2CD3CD4CD5CD7CD8CD4/CD8∗CD10CD19CD20CD23KappaLambdaCD11cCD16CD25CD30CD34CD56CD4+CD25+

Paper: PMC4674586
